Source: Rummagene, which extracts columns of genes from supplementary tables. Genes are given as human symbols even where the study used another organism, and not in the table's order.

Genes (40): ABCA1 ARHGAP19 CBFB CD81 CDK7 CRADD DBH DIMT1 EED FOXG1 GRN HDLBP HMGN1 HNRNPR HPRT1 KLHL35 KNG1 LRP10 MAP2K2 MEGF8 NUP160 PCMT1 PLA2R1 PLAUR PNN PNPLA6 PPWD1 PSAP RABAC1 RGS13 SETD4 SI SLC7A2 SMN1 TAF9 TCERG1 TFAM TOM1 UBE2N ZNF195
Column: fphar-08-00038.nxml--Gene_symbol
Caption: direct and top 20 genes with inverse correlation co-efficient are shown in Tables 2, **3**  Meta-data of genes shown in the cluster analysis of whose mRNA expression correlated with log10IC50-values of vitamin C in the NCI tumor cell line panelABCA1ARHGAP19CBFBCD81CDK7CRADDDBHDIMT1EEDFOXG1GRNHDLBPHMGN1HNRNPRHPRT1KLHL35KNG1LRP10MAP2K2MEGF8NUP160PCMT1PLA2R1PLAURPNNPNPLA6PPWD1PSAPRABAC1RGS13SETD4SISLC7A2SMA4TAF9TCERG1TFAMTOM1UBE2NZNF195

Paper: PMC5288649
